Paper: PMC12110921
Gene lists read by software from the paper's tables and supplementary files (Rummagene). Names were converted to human gene symbols, whatever the organism studied; row order is not kept.

Column: foods-14-01654.nxml-Table_1-Groups; foods-14-01654.nxml-Table_2-Groups; foods-14-01654.nxml-Table_3-Groups; foods-14-01654.nxml-Table_4-Groups
Genes (5): PRB3 BAG6 CLIC1 C6orf47 GPANK1
